Paper: PMC12484354
Source: Rummagene, which extracts columns of genes from supplementary tables. Genes are given as human symbols even where the study used another organism, and not in the table's order.

Column: 40620_2025_2355_MOESM1_ESM.docx-0-ABCG2
Genes (39): C3 APOA5 ANLN CACNA1H CFB ATP6V0A4 AGXT CFHR5 ACE ASS1 ATP6V0A1 AGTR1 ADAMTS13 CDC73 CLCNKB CASR CACNA1D CA2 CD46 CFH AVPR2 ANOS1 AQP2 APRT APOE CFI ATP6V1B1 ARHGDIA CD2AP CLCNKA CLCN5 CFHR1 CDKN1B CFHR3 APOL1 BSND ATP7B ACTN4 ARHGAP24

Column: 40620_2025_2355_MOESM1_ESM.docx-0-CLDN16
Genes (38): EYA1 CYP27B1 FKBP9 GPIHBP1 COL5A1 FGF23 FN1 CYP11B1 GCM2 COQ2 COL4A3 FBN1 CRB2 CLDN19 CTNS DGKE CNNM2 ENPP1 GATA3 EHHADH CYP11B2 COL4A5 COL4A4 CUL3 GNA11 G6PC1 FXYD2 GLA GNAS DMP1 EGF FGFR1 CUBN COL5A2 COQ6 COQ8B GRHPR COL4A6

Column: 40620_2025_2355_MOESM1_ESM.docx-0-HNF1B
Genes (38): OCRL PKD2 ITGB4 NPHS2 HOGA1 PLG HNF4A MYO1E PLCE1 HPRT1 OXSR1 NR3C2 INF2 PROK2 LMX1B NPHS1 PDSS2 HSD11B2 MEFV LPL KLHL3 PHEX NLRP3 KCNJ1 MYH9 KCNJ5 NEDD4L KCNJ10 PKD1 MUC1 PKHD1 LAMB2 PAX2 KLHL2 MEN1 KCNA1 ITGA3 MAGED2

Column: 40620_2025_2355_MOESM1_ESM.docx-0-PROKR2
Genes (39): SLC4A4 TRPM6 SLC2A9 SLC34A1 SLC12A1 RET SLC17A5 SCNN1B UMOD SLC22A12 REN SLC7A9 TSC2 TSC1 SLC4A1 SARS2 SLC9A3 SLC3A1 STK39 SQSTM1 SLC5A2 SIX1 SMARCAL1 SLC12A3 STX16 SCNN1A PTPRO SCNN1G SLC16A12 SIX5 TNXB THBD TRPC6 SLC2A2 SLC34A3 SALL1 SGK1 PTH SLC5A1

Column: 40620_2025_2355_MOESM1_ESM.docx-0-VDR
Genes (7): WNK4 WNK1 WT1 WNK3 XDH WNK2 VHL

Column: 40620_2025_2355_MOESM1_ESM.docx-3-Gene
Genes (15): TSC1 UMOD NPHP4 CLCN5 LMX1B FN1 WT1 KLHL3 MYH9 GLA ARHGAP24 APOE FBN1 SLC22A12 INF2
